Source: Rummagene, which extracts columns of genes from supplementary tables. Genes are given as human symbols even where the study used another organism, and not in the table's order.

Genes (5): CLCN3, CTSK, MMP13, MMP14, MMP9
Column: fcell-12-1431566.nxml-TABLE_1-Protein

Paper: PMC11335558
